Paper: PMC4058700
Source: Rummagene, which extracts columns of genes from supplementary tables. Genes are given as human symbols even where the study used another organism, and not in the table's order.

Column: scrt226.nxml--Cell-surface_markers
Caption: as MSC markers in the literature, and control markers for ocular surface epithelium (Table **1**)  Cell-surface marker profiling of PLCSCs and isolated subpopulations for ISCT criteria and additional markersISCT Ppsitive criteria (≥95%) 1CD73CD90CD105ISCT negative criteria (<2%)CD11bCD19CD34CD45HLA DP,DQ,DRAdditional MarkersABCG2CD13CD29CD44CD49eCD49fCD104CD106CD133CD271HLA ABCStro-1VimentinControl markersCK 3/12CK 14CK 19
Genes (15): ABCG2, ANPEP, CD19, CD34, CD44, ITGA5, ITGA6, ITGB1, ITGB4, NGFR, NT5E, PROM1, PTPRC, THY1, VCAM1
